Paper: PMC6072113 (part 2 of 2)
Source: Rummagene, which extracts columns of genes from supplementary tables. Genes are given as human symbols even where the study used another organism, and not in the table's order.

Column: pcbi.1006318.s001.xlsx-KIRC_ceRNA_interactions-ceRNA2
Genes (818): AAGAB ABHD10 ABI2 ABL2 ABRAXAS2 ABTB3 ACAD8 ACADM ACADSB ACAT1 ACBD5 ACLY ACOX1 ACSL4 ACTMAP ACTN1 ACTR10 ADAM12 ADAM19 ADAM22 ADAM9 ADAMTS14 ADD3 ADNP2 ADSS2 AGL AKAP11 AKAP9 AKIRIN1 ALDH6A1 ALDH9A1 AMFR AMOTL1 ANKMY2 ANKRD17 ANKRD40 ANP32E AP1G1 AP2A1 AP2B1 AP3B1 AP3M1 AP3S1 APAF1 APOO APPL1 ARF4 ARF6 ARFGEF2 ARFIP1 ARHGAP1 ARHGAP12 ARHGAP24 ARHGAP5 ARHGEF10 ARHGEF12 ARHGEF6 ARIH2 ARL4C ARMC8 ASAH1 ASAP1 ASCC3 ATAD1 ATE1 ATF6 ATF7 ATG5 ATP10D ATP11A ATP2C1 ATP5F1B ATP5MG ATP5PB ATP6AP2 ATP6V0E1 ATP6V1A ATP6V1D ATP8B1 ATRN AUH AURKA AZIN1 BAG2 BAG4 BAZ1B BBX BCL2 BCL2L13 BECN1 BLM BMP2K BPNT1 BRI3BP BRMS1L BTBD1 C5orf22 C6orf89 CAB39 CABLES2 CALM1 CAMSAP1 CASP3 CAT CBFB CBX3 CCDC47 CCNC CCNE1 CCNG1 CCPG1 CCT2 CD109 CD2AP CD44 CDADC1 CDC6 CDK1 CDK16 CDK19 CDKN2AIP CDS1 CDYL CEP170 CEP350 CEP76 CEP97 CHFR CHN1 CHPT1 CHUK CISD2 CLASP2 CLCN3 CLCN5 CLCN6 CLIC4 CLINT1 CLPX CLTC CMTM4 CNNM3 COG5 COL27A1 COL3A1 COL4A1 COL4A4 COMMD8 COQ9 CORO2B CPNE8 CPSF2 CPT2 CRNKL1 CROT CRYBG3 CS CTCF CTDSPL CTR9 CTSZ CUL5 CYBRD1 CYLD CYP51A1 CYTH1 DAAM1 DAB2 DARS2 DAZAP2 DBN1 DCAF12 DCAF7 DCTN5 DDAH1 DDOST DDX1 DDX52 DDX60 DENND4B DENND5B DHX36 DHX9 DIP2B DIPK2A DLD DLG1 DLGAP5 DNAJC16 DNAJC21 DNAJC6 DNM1L DOCK4 DPP8 DPY19L1 DPY19L4 DPYSL3 DSCC1 DSTYK DTWD2 DUSP7 DYNLL2 DYRK2 E2F3 EBF1 EBF3 EDNRB EFHD2 EGLN1 EHBP1 EIF4E EIF4G3 EMB EML1 EMP1 ENPP4 ENPP5 EPAS1 EPB41L2 EPB41L5 EPHA4 EPHB2 EPM2A EPM2AIP1 EPS8 ERAL1 ERC1 ERLIN2 ERMP1 ERP29 ETV5 EVC EYA3 F3 FADS3 FAM168B FAM20B FAM3C FAP FBXL17 FBXL3 FBXL5 FBXO3 FBXO34 FBXO45 FBXO8 FBXO9 FECH FER FERMT2 FEZ2 FGL2 FHIP1A FNBP1L FNDC3B FOXF2 FRK FRY FRYL FUBP1 FYTTD1 FZD5 G3BP1 G3BP2 GAB1 GABARAPL2 GABPB1 GALNT2 GAS1 GASK1B GCC2 GDAP2 GDF11 GFM1 GGA3 GGCT GHITM GK5 GLI2 GLI3 GLIPR2 GLUD2 GMFB GNA12 GNA13 GNAI2 GNB4 GNG12 GOLGA4 GOT2 GPAM GPC3 GPD2 GPN3 GPR137C GPR161 GPRASP3 GRAMD1C GRB10 GRK5 GSPT1 GTF2A1 GTF3C4 HADHB HASPIN HCCS HDHD2 HEATR5A HECTD1 HECW2 HERC3 HM13 HMGCR HMGCS1 HNRNPH2 HOXD8 HPRT1 HPS5 HSD17B12 HSDL2 HSPA4 HSPA8 HYCC1 HYCC2 IBTK IDH3A IFT38 IFT88 IKBIP IL21R ING3 IPMK IPO8 ITCH ITFG1 ITGA4 ITGA5 ITGA6 ITGB1 ITPKB ITPR1 ITPRID2 KALRN KATNAL1 KBTBD4 KBTBD6 KBTBD7 KBTBD8 KCTD12 KCTD20 KCTD5 KDELR2 KIAA0232 KIAA1143 KIF13B KIF16B KIF3B KITLG KLF3 KLHL15 KLHL2 KLHL20 KLHL6 KLHL8 KPNA6 KTN1 LANCL1 LARS2 LCOR LCP1 LEPROT LGR4 LHFPL2 LIMD2 LIMK1 LITAF LMBR1 LNPEP LONP2 LOXL2 LPGAT1 LPIN1 LRBA LRP12 LRP6 LRPPRC LRRC57 LZIC MACIR MACO1 MAFB MAN1A2 MAN1C1 MAP1B MAP4K4 MAP7D1 MAPK1IP1L MAPRE1 MARCHF5 MARCKS MBIP MBNL3 MBP MCPH1 MECOM MED21 MEGF9 MESD METAP2 METTL14 MEX3B MFAP3L MFHAS1 MFSD6 MGAT2 MGAT4A MICAL2 MID2 MKLN1 MMP16 MMP19 MMUT MPDZ MPP7 MPPED2 MPZL1 MRPL3 MRPL49 MRPS35 MSI2 MTCH2 MTDH MTMR10 MTMR12 MYLIP MYO10 MYO1D MYO6 MYORG NAA15 NAA30 NAA40 NAA50 NAGPA NAPEPLD NAV1 NAV3 NBEAL1 NBR1 NCKAP1 NCOA2 NCOA4 NDUFS1 NEDD4 NEK1 NEK6 NEURL1B NGLY1 NHLRC2 NID1 NIN NLGN1 NLN NOP56 NOVA2 NPTN NR3C1 NR3C2 NRBP1 NRP1 NTN4 NUCKS1 NUDT12 NUDT19 NUDT21 NUMBL OAS2 OAZ2 OCIAD1 OCRL OGDH OLFML2B OPA1 OSBP OXCT1 PABPC4L PAFAH1B1 PAFAH1B2 PALS1 PANK1 PANK3 PAPSS2 PAQR3 PBRM1 PCCA PCGF5 PCGF6 PCYOX1 PDCD10 PDE10A PDE12 PDE7B PDIK1L PDP1 PDP2 PDPK1 PDSS2 PDXDC1 PEX26 PGM2L1 PHACTR2 PHC1 PHETA1 PHF19 PHF6 PHTF2 PIGH PIK3C2A PIK3R4 PIP4K2A PIP4P2 PKP4 PLAUR PLCL2 PLD1 PLEKHA1 PLEKHA7 PLEKHO1 PLS1 PLXNA1 PLXNA2 PLXNC1 PNPLA8 POFUT4 POLDIP2 PPARGC1A PPIL4 PPM1A PPP2R5A PPP2R5C PRDX3 PREPL PRKAB1 PRKAR1A PRKAR2A PRKCE PRR13 PRRG1 PRUNE2 PSEN1 PSMA1 PSMD3 PSME3 PTGR3 PTP4A1 PTP4A2 PTPN4 PTPRJ PTPRK PWWP2B PXK PYGO1 QKI RAB11B RAB11FIP2 RAB15 RAB30 RAB31 RAB5C RABL3 RAI14 RALA RALB RALGAPA2 RALGAPB RANBP2 RAPGEF2 RAPGEF4 RARB RASA3 RASGRP3 RASSF3 RASSF8 RBBP5 RBL2 RBM47 RDH11 RECQL REEP3 RELT REST RGL1 RGP1 RHEBL1 RHOA RIGI RIT1 RLIM RNF11 RNF145 RNF150 RNF38 ROBO1 RORA RP2 RPP14 RPRD1A RPS6KA4 RPS6KA5 RRM2B S1PR1 SACM1L SAMD8 SASH1 SATB1 SCP2 SCRN3 SCYL2 SDHC SEC22C SEC23A SEC23IP SEC24A SEC31B SECISBP2L SERPINE1 SERPINH1 SERTAD2 SESN3 SETD2 SETD3 SFXN5 SH3BGRL2 SH3KBP1 SH3PXD2A SH3RF1 SHC1 SHISA5 SIAH1 SIK3 SKI SLAMF6 SLC20A1 SLC25A17 SLC25A3 SLC25A30 SLC2A14 SLC30A1 SLC30A9 SLC31A1 SLC35F5 SLC41A2 SLC67A2 SLMAP SMAD1 SMAD2 SMAD4 SMARCA2 SNAI1 SNX2 SNX4 SNX5 SOCS2 SORL1 SOS1 SOS2 SP2 SP4 SPAG9 SPATA6 SPIN1 SPOCD1 SPRED1 SPRED2 SPSB1 SPTY2D1 SS18 SSR3 STAM2 STEAP3 STK17B STK3 STK38L STOM STRAP STRN STT3B STX12 STX1A STX6 STXBP4 SUCLA2 SUSD1 SUZ12 SYDE2 SYNE2 SYPL1 TACC1 TAGLN2 TAPT1 TAX1BP1 TBC1D1 TBC1D19 TBC1D4 TBC1D9 TBCEL TCF4 TFAM TGFBI TGOLN2 THSD7A TIMP3 TLE4 TLK1 TLN2 TM9SF3 TMBIM6 TMCC1 TMCC3 TMCO6 TMED5 TMEM135 TMEM164 TMEM184C TMEM192 TMEM33 TMEM38B TMEM45A TMEM9B TMF1 TMTC2 TNFRSF8 TNIK TOPORS TOR1AIP2 TPM4 TPX2 TRAK2 TRIM13 TRIM2 TRIM9 TRUB1 TSC22D1 TSFM TSG101 TSNAX TSPAN5 TSPYL1 TTC33 TTC39B TXNDC12 TXNDC5 TXNDC9 UACA UBE2A UBE2E1 UBE2G1 UBE2T UBE2W UBL3 UBP1 UBQLN1 UBR1 UBR3 UGT8 UHMK1 ULK1 UNC119 USP14 USP46 USP53 USP8 VAPA VAPB VDAC1 VEZF1 VGLL3 VIM VPS13C VPS13D VTA1 VTI1A WASL WDFY1 WDR1 WDR20 WDR43 WDR47 WDR48 WNK1 WWC2 WWP1 XIAP XPO1 XPO4 YLPM1 YWHAB YWHAG ZBTB4 ZBTB44 ZC3H14 ZCCHC14 ZCCHC3 ZEB2 ZFYVE9 ZHX1 ZMYND11 ZNF385A ZNF462 ZNF468 ZNF507 ZNF582 ZNF627 ZNF664 ZNF827 ZNF91 ZNRF3 ZZZ3

Column: pcbi.1006318.s001.xlsx-HNSC_ceRNA_interactions-ceRNA1
Genes (738): AAGAB ABCC5 ABCD2 ABCD3 ABL2 ACACB ACTN1 ACTN2 ACVR2A ACYP1 ADAM12 ADAM19 ADAMTS14 ADAMTS5 ADAMTS6 ADAMTSL1 ADCY2 ADCY6 ADD1 AFF1 AFF3 AFF4 AHCTF1 AHNAK AKAP12 AKAP5 AKAP9 ALKBH1 ALPK2 ALPK3 AMOT ANK2 ANKRD28 ANLN ANO5 ANP32B ANTXR2 ANXA1 ANXA5 AP1S2 APBB2 APP APPBP2 APPL1 AR ARHGAP18 ARHGEF12 ARHGEF3 ARHGEF6 ARID5B ARK2N ARL5A ARMC1 ARMCX3 ARMH3 ARSJ ASAP1 ATE1 ATF7 ATP13A3 ATP2A2 ATP6V0B ATP6V1C1 ATP8A1 ATXN7L1 AURKB B4GALT2 BAK1 BASP1 BCL2L12 BCLAF1 BCOR BEST3 BHLHE22 BNC2 BRMS1 C1orf35 C1orf52 CA2 CACNA2D1 CACNB4 CADM1 CALD1 CALU CAMSAP1 CAP1 CASD1 CAST CAV1 CAV2 CBLB CBX3 CBX7 CCDC14 CCDC59 CCM2 CD276 CD46 CD80 CDC25A CDC27 CDH11 CDH20 CDK3 CDK6 CDK9 CDS1 CEP135 CEP170 CERT1 CHST15 CHSY3 CKAP5 CLASP2 CLCN3 CLDN11 CLIC4 CLINT1 CLIP1 CLK2 CLOCK CLU CMYA5 CNIH4 CNN1 CNOT1 CNOT6L COL11A1 COL12A1 COL14A1 COL16A1 COL3A1 COL4A1 COL8A1 COMMD4 CORO1C CORO2B CPD CPEB3 CPEB4 CRYBG3 CSTB CTSF CUL5 CXCL10 CYP26B1 CYP2U1 CYP4X1 CYRIB DAAM2 DAG1 DCBLD1 DCUN1D5 DENND2C DENND5B DIPK1A DIRAS1 DIXDC1 DKK3 DLC1 DLX1 DMXL1 DOCK5 DPH2 DPP8 DPY19L3 DTNA DUSP14 E2F7 EAF1 EBF1 EBF2 EDNRA EDNRB EEA1 EEIG1 EHD2 EHF EIF2AK3 ELF1 ELF4 EMG1 EMP1 ENAH ENPP4 ENTPD7 ENTR1 EPB41 EPB41L5 EPDR1 EPS15 ERBB3 ERBB4 ERH ETF1 ETS1 ETV1 EXPH5 EXT1 EZH1 F2R FADS3 FAM135A FAM13B FAM89A FAT4 FBXO40 FBXO8 FBXW11 FGD5 FGF14 FGF18 FGF7 FGL2 FHL5 FICD FJX1 FKBP14 FLRT2 FN1 FNDC3A FNDC3B FNDC5 FOXN2 FOXN3 FRY FRZB FYCO1 FZD4 GAB1 GABBR1 GALNT2 GALNT4 GAN GARRE1 GATM GDI1 GFRA1 GJA1 GLRB GMPS GNAI1 GOLGA4 GOLIM4 GOLM2 GOLT1B GPD1L GPX8 GREM2 GRHL1 GULP1 HASPIN HCFC2 HEATR5A HECTD1 HECW2 HERPUD1 HHIPL1 HIGD1A HIPK1 HIPK2 HIPK3 HLF HMGA2 HMGCR HNRNPA2B1 HOOK3 HSPA13 IDE IFI6 IGF1 IGFBP7 IGSF3 IKBIP IL11 IL15 IL1A IL34 IL6ST INHBA INSR IPCEF1 IQGAP2 ITGA1 ITGA5 ITGA6 ITGA8 ITGA9 ITPA ITPR1 ITSN2 JMJD1C JPH2 KAT2B KCNJ11 KCNJ2 KCNJ8 KCTD12 KCTD20 KDM3B KHDC4 KIF15 KIF1B KIF21A KLF2 KLF3 KLF4 KLF5 KLF7 KLF9 KLHDC10 KLHL18 KLHL30 KLHL5 KPNA3 LAMC1 LDB2 LHX1 LIFR LIMA1 LIMD1 LIN52 LIN9 LIPH LONP2 LONRF1 LPCAT1 LRIG1 LRRC15 LRRC59 LRRC8C LUC7L3 LYSMD3 MAD2L1 MAGI3 MAGOH MAGOHB MAMDC2 MAN1C1 MAN2A2 MAP3K3 MAP3K9 MAP4 MAP4K4 MARVELD1 MAST4 MATCAP1 MBLAC2 MBNL3 MCF2L MCM10 MED30 MED6 MEF2C MEF2D MEOX2 MET MFHAS1 MFSD6 MGAT4A MGLL MICAL2 MITF MIX23 MPDZ MPHOSPH9 MPZL3 MRPL13 MRPL28 MRTFB MSN MSRB3 MTDH MTF1 MTFR1 MTMR3 MTMR6 MTUS1 MXD1 MYCBP2 MYD88 MYH1 MYH10 MYH9 MYO10 MYO5A MYO5B MYO5C MYOCD NASP NAV1 NCAPD2 NCLN NCOA2 NCOR1 NDST1 NEBL NEK4 NFATC2 NFIC NIBAN1 NMI NOTCH2 NR2C2AP NR3C2 NRP2 NSUN5 NT5E NTN1 NUP155 NUP37 OAS2 OAS3 OLFML2B OSTM1 OVOL1 OXR1 P4HA2 P4HA3 PAG1 PANX1 PARP12 PAWR PAX9 PCDH17 PCDHAC2 PCYOX1 PDCD1LG2 PDCD6IP PDE12 PDE4B PDE4DIP PDE5A PDE7B PDGFB PDGFD PDGFRB PDK4 PDPK1 PDPN PDZD8 PGP PHACTR2 PHACTR4 PIGN PIK3CA PIK3R1 PIP5K1B PJA2 PKIA PLCL1 PLCL2 PLEKHO1 PLS1 PML PNN POLR2F POU2F2 POU6F1 PPARA PPIB PPM1B PPM1D PPM1H PPM1L PPP1CB PPP1R12B PPP1R15B PPP1R3A PPP4C PRDM1 PRDM2 PRIM1 PRKAA2 PRKACB PRKAR1A PRKAR2A PRKAR2B PRKG1 PRNP PRUNE2 PSMA2 PSMA3 PSMA5 PSMC3IP PSMD7 PSMD9 PTGES3 PTGFRN PTHLH PTK7 PTPN12 PTPN21 PTPRK PTPRM PTPRT PVR PWP1 PXDN PXK PXN PYGL QPCTL RAB10 RAB11A RAB11FIP1 RAB11FIP2 RAB27B RAB31 RAB5A RAB7A RAD21 RALGAPA2 RAN RANBP2 RANBP9 RAPGEF2 RARB RASSF5 RBM47 RBMS1 RCE1 RECK RELCH RGL1 RGS3 RHOA RHOJ RMND5A RNF11 RNF144A RNF150 RNF180 RNF217 RNF41 ROR1 RPS6KA2 RPS6KA4 RPS6KA5 RPS6KC1 RRAS2 RRM2 RSPO3 RTKN RTN1 RUNX1T1 S1PR1 SACM1L SACS SALL1 SAP30BP SARM1 SASH1 SASS6 SATB1 SBF2 SCG5 SCN1B SCNM1 SEC24C SEC61G SECISBP2L SEPTIN11 SERPINE1 SERPINH1 SETD7 SGCB SGCD SGIP1 SGMS2 SGPP1 SH3BP4 SH3BP5 SHFL SHOC2 SHROOM4 SIK2 SIRT6 SKIL SLAIN1 SLAIN2 SLC11A2 SLC16A1 SLC16A7 SLC25A3 SLC25A32 SLC25A46 SLC31A2 SLC36A1 SLC39A14 SLC4A4 SLCO5A1 SLITRK4 SLK SLMAP SMAD9 SMTNL2 SMUG1 SMURF2 SMYD1 SMYD5 SNAI2 SNF8 SNRK SNRPD1 SNX22 SNX9 SOAT1 SOBP SOCS4 SON SOX11 SP1 SPATA13 SPTBN1 SRPK2 ST3GAL2 ST6GALNAC3 STAM2 STARD8 STAU2 STK17A STMN1 STON2 STRN STT3B STX12 STX2 STXBP5 SUB1 SUCLA2 SULF1 SUZ12 SYNE1 SYNRG SYPL2 TACC1 TAP2 TARDBP TBC1D5 TBCB TBX15 TCEAL7 TCP11L1 TEAD1 TENT5B TET2 TFPI TGFBI TGFBR2 TGFBR3 THBS2 TIAM1 TIMM17A TIPIN TJP1 TK1 TLCD4 TMC7 TMEM100 TMEM161B TMEM170B TMEM184B TMEM39A TMEM47 TMOD3 TMTC2 TNC TNFRSF12A TNFSF12 TNRC6C TNS1 TOMM40 TOP2B TOPBP1 TPM2 TRAF5 TRAK2 TRIM2 TRIM33 TRIM59 TRIO TRMT112 TSHZ1 TSHZ3 TSPAN12 TTC28 TTPAL TTYH3 TXNDC15 UBE3A UBE4A UBR3 UBXN7 USP2 USP38 USP46 USP47 USP53 USP54 USP8 VCAN VEGFA VEGFC VEZF1 VGLL2 VPS13D VPS4B WDR20 WDR26 WDR48 WDR7 WDR82 XPO4 XYLT1 YOD1 ZBTB47 ZBTB7A ZC3HAV1L ZCCHC2 ZCCHC24 ZDHHC2 ZDHHC21 ZEB1 ZFPM2 ZKSCAN1 ZMYND11 ZNF281 ZNF385D ZNF469 ZNF583 ZNF704 ZNF800 ZNF827 ZNF829 ZNF853 ZNFX1 ZYG11B

Column: pcbi.1006318.s001.xlsx-HNSC_ceRNA_interactions-ceRNA2
Genes (753): AAK1 ABLIM1 ACADSB ACOX1 ACTN1 ACTN2 ACVR1 ACVRL1 ADAM12 ADAM17 ADAM19 ADAMTS5 ADAMTS6 ADAMTSL1 ADAR AFF1 AFF3 AGL AGTRAP AHCYL1 AHNAK AK2 AKAP1 AKAP12 AKAP9 AMOT ANK2 ANLN ANO5 ANTXR2 ANXA5 APBB2 APPL1 AR ARF6 ARHGAP12 ARHGAP18 ARHGAP6 ARHGEF12 ARHGEF3 ARID5B ARL6IP5 ARMC1 ASAP1 ASPN ATAD3A ATAD5 ATE1 ATP10B ATP13A3 ATP1A2 ATP1B3 ATP6V1C1 ATP7A ATP8A1 ATP9A ATXN7 AURKA B2M B4GALT2 BAG5 BAZ1B BAZ2B BCL2L12 BCLAF1 BEST3 BHLHE22 BICD1 BIN1 BMP1 BNC2 BOC BRMS1 C15orf62 C1orf35 CA2 CACNA2D1 CACNB4 CALD1 CALU CAP1 CAPN1 CARD10 CAST CAV1 CCDC120 CCDC59 CCDC85A CCNL2 CCPG1 CD302 CD80 CDC27 CDCA2 CDCA8 CDH11 CDK1 CDKN2AIP CDS1 CELSR1 CEP170 CHDH CHN1 CHPT1 CHST15 CKAP2L CKAP5 CKS2 CLCN3 CLDN11 CLINT1 CLOCK CLPX CMPK2 CMTM1 CMYA5 CNIH3 CNN1 CNOT1 CNOT6L CNR1 CNTN4 COL12A1 COL13A1 COL16A1 COL3A1 COL5A3 COL8A1 COMMD4 CORO1C CRYBG3 CSPG4 CTNNBIP1 CTR9 CTTNBP2 CXCL11 CXCL12 CYP26B1 CYP4V2 CYRIB DAAM2 DAG1 DCBLD1 DCLK1 DCP1A DDIT4 DDX47 DDX55 DDX60L DENND2C DENND5B DENR DERL1 DHX36 DIXDC1 DKK3 DLC1 DLX2 DMXL1 DNAJC16 DNAJC3 DOK5 DPP8 DPY19L3 DSE DTNA DUSP14 EAF1 EBF1 EBF2 EDNRA EDNRB EEA1 EFNB1 EFTUD2 EHF EIF2AK3 ELF1 ELF2 ELL2 EMG1 ENPP4 ENTPD5 ENTR1 EPB41 EPB41L1 EPB41L3 EPC1 EPS15 ERBB4 ERGIC2 ETS1 EXT1 F2R FADS2 FAM107B FAM110B FAM114A1 FAM114A2 FAM135A FAM13B FAP FAT1 FAT4 FBLN5 FBXO34 FBXW11 FGD4 FGD5 FGD6 FGF14 FGF18 FGF7 FGL2 FHL3 FHL5 FICD FJX1 FKBP14 FKBP1A FLNC FLRT2 FMNL2 FMNL3 FN1 FNDC3A FNDC3B FOXRED2 FRY FRZB FST FYCO1 FZD4 GAB1 GAB2 GABBR1 GALNT2 GALNT4 GAN GARRE1 GEN1 GIGYF2 GJA1 GLIPR1 GLRB GLS GNA12 GOLGA4 GOLM2 GPR153 GPR39 GPRC5B GPX8 GREM1 GRHL1 GSS GUCY1B1 GULP1 HASPIN HAUS5 HDIP1 HEATR5A HECTD1 HECW2 HERC1 HHIPL1 HIF1A HIPK1 HIPK2 HIPK3 HLA-C HLF HNMT HOOK3 HSPA12A HSPA13 HTR7 HTRA1 IDE IGDCC4 IGFBP7 IGSF10 IKBIP IKBKG IL6ST INHBA IPCEF1 IQGAP2 ISM1 ITGA1 ITGA3 ITGA5 ITGA6 ITGA8 ITGA9 ITGB1 ITGB4 ITPR1 ITSN2 JMJD1C KALRN KBTBD4 KCNE4 KCNG3 KCNJ8 KCTD12 KCTD20 KCTD3 KGD4 KIAA1143 KIF15 KIF18A KIF21A KIF21B KIFC2 KIT KLF3 KLF5 KLF6 KLF7 KLHDC10 KLHL15 KLHL18 KPNA3 LAMA3 LDB2 LDHA LHX1 LIMA1 LIPH LMOD1 LONP2 LONRF1 LPCAT1 LRBA LRRC15 LRRC8C LRRK2 LSAMP LSM6 LYRM7 LYSMD3 MAGI1 MAGI3 MAGOH MAML3 MAN1C1 MAP2K4 MAP3K3 MAP4 MARK3 MARVELD1 MAST4 MATCAP1 MBLAC2 MBNL3 MCTP1 MECOM MED30 MED6 MEF2C MEOX2 MET MFAP2 MFHAS1 MFSD6 MICAL2 MITF MLLT6 MMP13 MPHOSPH9 MPP7 MPZL2 MPZL3 MRPL13 MRPL14 MRPL28 MRPL9 MRPS23 MRTFB MSN MSRB3 MT2A MTDH MTF1 MTMR12 MTMR6 MX2 MYBL2 MYCBP2 MYD88 MYH1 MYH9 MYO10 MYO18A MYO5A MYO5C NCLN NCOA2 NCOA4 NCOR1 NEBL NEK4 NFATC2 NFIC NFKBIZ NIBAN1 NID1 NIN NIP7 NIPAL1 NLRX1 NOL11 NOP56 NOTCH2 NPEPPS NR3C2 NRG1 NRP2 NSUN7 NT5E NUDCD1 NUP37 NUTF2 OAS2 OCIAD2 OGDH OSTM1 OVOL1 OXR1 P4HA3 P4HTM PAK3 PANX1 PBX1 PCDH17 PCDHAC2 PCGF1 PDCD1LG2 PDCD5 PDCD6IP PDE12 PDE4B PDE4D PDE5A PDE7B PDGFB PDGFD PDGFRB PDK4 PDLIM5 PDLIM7 PDPK1 PDPN PELI1 PGM2 PHACTR2 PHACTR4 PHLDB2 PHLPP1 PIAS1 PIK3R1 PJA2 PLAU PLCL1 PLCL2 PLEKHA7 PLEKHM1 PLOD2 PMEPA1 POGLUT2 POLR1G POLR2F POLR2G POSTN POU2F2 POU6F1 PPIB PPL PPM1D PPM1H PPM1L PPP1R14B PPP1R14C PPP1R15B PPP1R3A PPP1R9A PPP4C PRDM1 PRELP PRKAA2 PRKACB PRKAR2A PRKAR2B PRKG1 PRNP PRPH2 PRR11 PRUNE2 PSMA2 PSMA5 PSMC3IP PSMD13 PSMD14 PSMD9 PTGFR PTGFRN PTGIR PTHLH PTK7 PTN PTP4A3 PTPRK PTPRM PTTG1 PWP1 PXK R3HDM1 RAB10 RAB11A RAB23 RAB27B RAB31 RAB5A RAD21 RAE1 RAI2 RALGAPA2 RAN RANBP2 RANBP9 RAPGEF2 RARB RASAL2 RBM47 RBMS3 RECK RELCH RELN RGL1 RGMA RGPD4 RHOJ RIC8A RMND5A RNF150 RNF157 RNF180 RNF217 RNF41 ROBO2 ROR1 RPS6KA2 RPS6KA4 RRAS2 RSBN1 RSPO3 RTN1 S1PR1 SACM1L SACS SAP30BP SAR1B SARM1 SASH1 SATB1 SBF2 SCAPER SCARA5 SCN1B SCNM1 SEC24C SEMA7A SEPTIN11 SERINC1 SERPINE1 SERPINH1 SETD2 SETD7 SFPQ SFXN3 SGCB SGCD SGIP1 SGMS2 SH2D5 SH3D19 SHISAL1 SHOC2 SHROOM4 SIK2 SIRT6 SKIL SKP2 SLAIN2 SLC11A2 SLC16A1 SLC19A2 SLC25A17 SLC25A25 SLC25A46 SLC2A4 SLC35A3 SLC35B4 SLC38A7 SLC39A13 SLIT2 SLITRK4 SLITRK5 SLK SLMAP SMARCA2 SMURF2 SMYD1 SNAI2 SNRK SNRPA1 SNRPC SNRPE SNRPF SNTB1 SNX9 SOAT1 SON SP1 SPG11 SPON2 SPTBN1 SRRT ST3GAL2 ST6GAL1 ST6GALNAC3 STAM2 STARD8 STAT1 STAU2 STK3 STRN STT3B STX12 STX2 STXBP5 SUCLG1 SULF1 SURF6 SUZ12 SYDE1 SYNPO2 SYNRG TACC1 TACC2 TADA2B TAF2 TARDBP TBC1D2B TBCB TBCCD1 TBX15 TCEAL7 TCP11L2 TEAD1 TESC TET2 TFRC TGFBI TGFBR1 THBS2 TIAM1 TIMM17A TJP1 TM6SF1 TM9SF3 TMED3 TMEFF1 TMEM100 TMEM170B TMEM184B TMEM200C TMEM39A TMEM47 TMOD3 TNC TNRC6C TNS1 TOB1 TOM1L1 TOM1L2 TPBG TPD52L2 TPM3 TRAF5 TRAK2 TRAM2 TRIO TSHZ1 TSHZ3 TTC28 TTC3 TTPAL TTYH3 TXLNB TXNL4B UBA6 UBASH3B UBE2T UBE3B UBL3 UBR3 UBXN7 USF1 USP13 USP38 USP53 USP54 USP6NL USP8 VAV2 VCAN VEGFC VEZF1 VGLL2 VPS13D VPS4B WDR26 WDR7 WDR82 WEE1 XBP1 XPO1 XPO4 YARS1 YOD1 YTHDC2 ZC3HAV1L ZCCHC17 ZCCHC24 ZDHHC2 ZDHHC21 ZEB1 ZFP28 ZFPM2 ZKSCAN1 ZMYM1 ZNF281 ZNF385D ZNF469 ZNF671 ZNF704 ZNF800 ZNF827 ZNF853 ZNFX1 ZYG11B
